Paper: PMC7581689
Source: Rummagene, which extracts columns of genes from supplementary tables. Genes are given as human symbols even where the study used another organism, and not in the table's order.

Column: 41392_2020_362_MOESM4_ESM.xlsx-Table_S3-Unnamed_1
Caption: identified 88 differentially expressed proteins (DEPs, supplementary Fig. S1e and S2a, and supplementary Table **S3**)  Supplementary table S3
Genes (87): LSR, CTSB, ANXA2, PLEC, RANBP1, LCN1, F2, UAP1L1, LINGO4, CSN3, CFP, ADAMTS3, FMOD, ALAD, VARS1, SARS1, CAMP, ITGAM, GGT6, COL4A1, STC2, MCFD2, ANXA11, EPHB3, PSMC3, LMNA, LYN, HPCA, CDV3, SERPING1, RBBP7, ARSB, LMNB1, NAGA, LAMP2, B3GAT3, ALCAM, ITGB2, FARSA, CLIC1, FCN1, MMP8, RETN, FBLN5, CD74, CFHR1, SLC1A2, APOC2, SCUBE2, SEMA3C, APOC3, PRKAR2A, MAP2K6, TTC17, RAB6B, PPIC, PLOD3, CXCL2, RNASE2, BCAP31, CD44, ITPRID2, RAB8A, CTSF, GALNS, MITD1, MPZL1, CD109, SPARCL1, VCAN, GAPDH, GC, NOTCH3, TYMP, PRTN3, CRISP3, TGFB3, HPX, PTGFRN, FLNA, GPC1, OS9, ENSA, STK24, CAND1, SIL1, DPM3

Column: 41392_2020_362_MOESM3_ESM.xlsx-Table_S2-Unnamed_1
Caption: We identified 1715 proteins, 504 lipids and 340 metabolites in these samples (supplementary Tables **S2**)  Supplementary table S2
Genes (1615): CSN2, NAGA, PRG2, RPS3A, NDST1, CIB1, DNASE2, GNAI3, H2AZ2, ANP32B, BASP1, ATP6AP2, MGP, RNASE1, LSAMP, ATP5F1A, CTSB, CPQ, ACLY, DNAJC3, GMFG, SCUBE2, TGFB2, LDHB, DPM3, PEPD, GAA, COL6A1, VCL, S100A4, LYN, PARP4, MGAT1, HLA-DRB5, B4GAT1, IDH1, RAB2A, TOR1B, PURA, PNP, VTCN1, TRIM3, PIGR, TNFSF13, LARS1, FUCA1, AGPAT1, PRAM1, TNFSF10, LRRC26, DCTN1, MAP2K6, PA2G4, TPP1, FLOT1, BPI, TSPAN14, NAPRT, DEFA3, SNX5, HUWE1, ALDH7A1, TUBB4B, KATNAL2, RBM47, LAMC1, DYNLL1, CD177, APP, RAB21, LYPLA1, GSTO1, ALDH1L1, TMT1A, CDH1, MITD1, GNA11, CTSC, PRKAR1A, RPL27A, RPS4X, PCM1, LCP1, NONO, SRP14, HMGB1, KHDRBS1, WNK2, WDR11, RBP4, MST1, RNASE4, PDIA3, YWHAE, RAB1B, LMAN1, FH, STARD7, B4GALT5, RBBP7, LDAH, H1-2, KRT14, MAN2B2, ST6GAL1, PRAMEF7, C4BPA, SPINT2, CCT2, PSMC2, CSN3, ZNF800, AKR1C1, HNRNPD, MIF, SPTBN1, ARPC3, NCF2, CFP, PSMD9, AIF1, TSN, MYL6, CHID1, SAR1B, SDC4, ADCY3, ACAT2, CPB1, CRYL1, MYO6, MYO1D, LDHA, IGFBP6, ELOB, RAB2B, SFN, APOBR, LPA, PSMB4, GM2A, CAND1, SACK1B, EFHD2, TMEM132A, TAOK3, LSR, RPS15A, RAP1A, MUC15, APOH, DNAJC8, ARF1, MMP9, RPS19, AIF1L, PCSK6, TPM2, CHMP1A, TBC1D10B, FERRY3, HNRNPA0, C1QTNF1, RPL15, ADAMTS8, ITIH2, GLIPR2, SORL1, HEXB, P4HB, LAMA1, SEPTIN7, RCN1, GCNT1, LTF, ALDOA, SOSTDC1, RPL22, NRP1, PTPRJ, PRCP, GALNT16, HSPH1, GPD1L, CRYZ, GDI2, IGFBP4, GPM6B, LRP2, NUDT3, CAPN1, ELANE, KRT18, PTPRF, PCDHGC3, S100A12, FUT6, ABI1, IGLL1, LHFPL2, HELB, MFAP2, PDLIM5, GOLGA1, CRISP3, FBN1, KLK5, ATP6V1E1, RPL18A, ACSL3, PRSS1, TPM3, PSMB10, FUCA2, PSMD11, MAN1A1, EPHA7, TWF2, DDAH1, FKBP1A, RPLP2, FAM3D, DPP3, RAB8B, BST2, ARG1, APOD, EEF1B2, NME2, PICALM, OLFM4, TUBB, FCGR3B, MMP7, PGD, S100A13, CHPF, GLB1, SERPINB1, DPYSL2, CHMP4A, PPP1R3A, COL4A1, LSS, RAP2C, MDK, FSTL1, MYL12A, RPL11, PRDX6, SH3BGRL, CBX3, RRBP1, S100A9, TSNAX, KIF4B, NOTCH3, SRSF6, CTSG, RPL32, CHPF2, FGB, ATP6V1C1, XYLT1, NHERF1, GRN, HSPA4, FETUB, KARS1, PPIB, PLOD3, LGALS1, GSTP1, VWA1, OLA1, IDUA, F9, GALNT4, EIF4G1, TGFBI, RPS26, AHSA1, P3H1, LMNA, PSMA4, S100A1, CDC42, SMOC1, CFAP36, CCT4, NDRG2, FKBP3, RPL30, RPL13A, TSPAN9, HDGF, SAA4, ALYREF, RPS12, CCS, EPHB3, HNRNPAB, HPRT1, DNAJA1, CCDC90B, TKFC, PABPC1, HLA-B, ITIH3, C9, NPDC1, PADI4, AHCY, PROM1, PSMD6, FOLR1, RACK1, C8A, FDPS, CMBL, PROM2, ESD, SERPINA1, CD55, IGFBP5, RPL10A, CLCA4, IFI30, PSMA7, LAMB2, APOL1, HK3, EIF1AX, SARS1, STK24, STX3, KRAS, CBR3, ARF4, RPLP1, AGT, CLN5, STRAP, CRISPLD1, CD44, SERPINF1, CANX, TGFBR3, XDH, TBCB, ITGAM, PSMB2, CFL1, HPCA, NUDC, FERMT3, PIK3IP1, SORT1, STX7, HNRNPA2B1, PTGFRN, EIF5A, DYNC1H1, ANXA5, APOC3, GAPDH, HNRNPK, HSPG2, GNPTG, OCLN, TLN1, TMBIM1, MTHFD1, PPP1R7, NUMA1, PGRMC1, RPN1, APLP2, NME1, TUBA1C, IL6ST, CNN2, NUCB2, TSPAN6, QARS1, IQGAP1, PLBD2, BLVRA, CLINT1, CFH, MAPK1IP1L, CSF1, SET, VCAN, PSMB1, AMBP, OXSR1, NID1, CPAMD8, SAMHD1, SMPDL3B, ARPC2, PGAM1, NEDD8, RIBC1, SHMT1, PPP1CB, CD14, RPL21, HLA-C, PPP4R3B, ARHGAP18, KCTD14, DRG1, CAMP, RPS10, CRABP1, FUT2, FBLN1, CP, PTHLH, XPNPEP1, KIF7, CCDC150, FLG, RAB5A, PAICS, IST1, DENR, FSCN1, PSMB8, DIAPH2, PBDC1, H1-3, CDC37, DAP, H2BC21, RAPGEF6, EIF3D, IL19, MRAS, CAPG, VPS4B, NTN4, CAP1, SELENOP, CENPE, NPC2, BCAP31, LGALS9, PPIC, SNX1, STK3, PLD3, TCN2, KRT1, AZGP1, HLA-DQB1, MCFD2, SNAP25, GNB4, CORO1A, PSMA1, MSRA, SELENBP1, H4C1, FBP2, LAMA5, ATP6AP1, LGMN, CFHR1, GSS, PGK1, PREP, PDGFD, ITIH1, XRCC6, RASAL1, CAB39, YKT6, RAB11A, C16orf89, HRG, GALNS, RSU1, DIAPH1, CHMP4B, FAM3C, TNC, TXN, GNG12, FGG, ACACB, ACE, PHGDH, SUB1, OTUB1, SERPINI1, CA6, GNG5, UBA5, MMP8, SNX12, VPS25, C4B, RPS7, B3GNT7, MBTPS1, SLC44A2, OLFM1, MYDGF, UQCR10, MANBA, MYO1C, HEXA, DARS1, EPS8L2, MAPK1, PLAT, GPRC5C, NTN1, PYGB, CD36, VWA2, CEACAM1, F12, RDX, ADAM10, GLUL, COL18A1, MFGE8, PTPRC, AKR1B1, B3GAT3, PPIL3, PCBP1, VBP1, APOA1, PSME2, SERPING1, NEU1, KPNB1, AIP, SMC1A, ANXA2, LBP, EML2, ALDH1A1, EZR, CD82, LUM, PGM1, THBS2, IGFBP2, MDH1, PAFAH1B1, GOLM1, LHPP, ETF1, NAGK, RHEB, ALPL, PACSIN1, FAM3B, CXCL2, KRT9, PCDHA4, PKM, TRIM33, S100A11, MAPK8IP3, HP, ERAP2, PFN1, ENDOD1, DNAJB9, ITFG1, RAB35, PCYT2, HSPA1B, RRAS2, SLC13A2, RPL10, CLU, HSPA13, MPZL1, RPL18, SLC3A2, EIF4A2, LAP3, GLTP, CNTFR, DNAJB11, KLK8, RPL36A, CUTA, YWHAG, AK2, CLIC4, PSMB5, RAP1B, PRDX1, PSMD3, SNAP29, LAMB3, SFRP1, TACSTD2, SUMF2, SERINC2, FOLH1, IGF2R, ALCAM, YWHAQ, GGT5, KLK11, RRAS, CAPNS1, ITIH4, EXTL2, CREG1, DSG2, EIF2S3, IARS1, SAA1, STXBP5L, FAM107B, CPPED1, LIN7C, HAPLN3, CCL28, MBP, TPI1, RPS28, GSN, GNA14, EFEMP1, DCTN3, QPCT, KRT6C, PEBP1, EFNA1, FABP4, CMTM6, PACSIN2, DDAH2, TALDO1, SERPINF2, H1-0, ITIH5, PODXL, ENSA, SERPIND1, GALNT1, ATP13A4, SPINT1, TXNDC5, EPCAM, SAA2, RNPEP, CPTP, RPS15, CALM3, CYRIB, PSMC5, FKBP4, ARCN1, WDR1, TCP1, SPARCL1, GRIP1, RNH1, TPM4, ACTA1, RPL3, HMCN1, MT1X, RPL8, SOD2, GMDS, CNPY2, HNRNPA1, GIGYF2, SERPINA7, APOE, TLR2, SIRPA, QSOX1, UBE2M, OAF, ACTN4, COPA, CXCL17, PEF1, DNAJC5, PAM, TIMP1, PLAU, FLNB, BTD, CRP, TTC17, NAP1L4, LRRFIP1, PURB, IL18BP, IL1RAP, PLEK, CCDC97, EFEMP2, ACY1, ARPC4, USO1, CLSTN1, MARCKSL1, CCT6A, GPRC5B, C1GALT1, H3C15, GBE1, IFIT3, SDCBP2, PDZK1IP1, CES1, S100A10, RPS29, CAST, H2BC13, LAMC2, VPS26A, RAB18, PARK7, MELTF, HNRNPH3, CD74, FCN2, ARPC5, IGSF10, HNRNPM, SLC29A1, FAT2, CRK, CFHR2, PLIN3, ABCE1, S100A16, FCRL5, DEFB1, PLA2G7, ARL6IP5, CYBRD1, RPS16, SHBG, SEC23B, EGF, PLEC, PRMT5, RPSA, POLK, EEF2, TNFRSF11B, RAB7A, EIF3F, UBE2N, LANCL1, PLTP, MATN2, CHRDL2, ARHGAP1, GALE, RPL17, EPPK1, STAT3, ALAD, UBA1, VAT1, MVD, SYNCRIP, KRT8, PSMD1, CCT5, C1RL, RHOG, MSN, PGLYRP2, PGM2, PTX3, GNAI2, NUDT5, ANXA4, EIF3B, KRT7, CHMP5, RPS5, FCGBP, AGRN, DNAJB1, S100P, MUC19, CTSH, SLC16A1, C4A, FASN, ITGBL1, BZW2, SFPQ, TPD52L2, OSMR, EIF3E, GPC1, PADI2, SERINC5, NPY5R, LPL, RPL23A, OLAH, ARHGDIA, ARF5, FBLN5, CD63, SLK, MAN2A1, SERBP1, BROX, VPS4A, NCKAP1, LGALS3BP, RPS27A, TSG101, LMAN2, TMEM263, UACA, C1S, RPL31, DAB2, PSMD13, NUTF2, ALDOC, HTRA1, UCHL3, RPL6, RALA, LY96, ACO1, CHMP1B, LFNG, CTSZ, CAPN13, EEF1G, UBE2K, LINGO4, ARHGDIB, LTA4H, APOM, LRRC47, CCDC186, CTBS, VPS29, GCA, LAMB1, MED12L, SUMO2, COTL1, GUSB, MUC2, TXNDC16, CCN2, MAPKAPK3, H1-5, EIF3L, NME3, OSTF1, RBP1, CACNA2D1, DCAF17, NSFL1C, MYH11, CRIM1, DBNL, EIF3H, BPNT1, PTPN6, NUCB1, TF, ALDH9A1, CALR, SNAP23, GGT1, ORM1, BANF1, EIF4B, THSD4, GNPNAT1, TPM1, EEF1A1, CPVL, SLC1A5, PXDN, EIF3A, DCTN2, PSMC6, GNS, TMPO, PGP, ADAMTS3, CEACAM8, UBA3, GFPT1, KRT2, ACSM2B, SDF4, MTPN, A2M, TYMP, UGGT1, EML4, GNAS, ARHGEF1, B3GNT3, PLAUR, MB, GLOD4, KIF5B, C8B, ATP2B2, CMPK1, GK3, HLA-DRB3, NAPA, MARCKS, SYNGR2, CLTC, FAH, SCGB3A1, PPM1A, THBS3, RPL35, ROCK1, H2AC14, YWHAH, TFG, ANKRD42, LRRC59, GNB1, SCRIB, ENO1, ST14, EIF2S1, ERAP1, PSMD7, EFHD1, IGF2BP1, RBBP9, BID, GSTA5, ABCG2, ANGPTL4, RPL34, HMGB2, GYG1, F5, STAT5B, VASP, TMSB10, RPS14, PFKL, SDC2, DDB1, MIA3, NBL1, HBD, CTSL, TIMP4, NTRK2, HSD17B7, GALNT10, FLNA, GPNMB, PPP3CA, HSPA5, PSMD12, HLA-DRA, MUCL1, SUMF1, GLB1L, BAIAP2, CBS, RHOA, LOX, GALNT7, CRISP2, SACK1F, ACP2, VPS37B, CNOT1, CD5L, GGH, DNAJA2, RNASET2, VPS35, SIAE, NUDT2, PDIA6, SCPEP1, FREM2, PSAP, PGLS, LSM8, HDLBP, PLXDC2, JCHAIN, PSMC1, DYNC1I2, SND1, CLEC11A, FARSB, PLPBP, PLBD1, HINT3, KLK6, NPL, LTBP1, PEA15, PGLYRP1, RPS25, MIEN1, ATF6B, PSMB6, LILRA6, N4BP3, GBA1, RPL14, APOB, PLOD2, HS6ST1, MYH9, SEMA4B, XRCC5, SERPINA5, C4BPB, COMT, MAT2B, AFM, ERP29, CFHR3, HYOU1, CD163, ANXA11, SIL1, USP9Y, CHI3L2, RPL26, CASP6, RPL12, STC2, SH3BGRL3, PTMA, SDCBP, SKP1, RPS23, HSPA6, IFI35, MLEC, SLC28A3, CSRP1, EIF3C, PCDHGA6, MUC6, NAXE, VCP, CRTAC1, C2, RALB, NPEPPS, ISLR, GNA13, LSP1, SERPINB4, RPL19, PPIA, ITGB4, SLC16A3, EEFSEC, RETN, PRKAR2A, GGT6, EPRS1, AACS, PDXK, PRSS22, PFDN6, FABP7, GKAP1, FAM20A, LRRC8C, SNX18, HSPB1, RNASE2, C6, ACTR2, ERP44, VTN, SEMA3F, APOC1, CNDP2, RP2, BLVRB, GAS6, RPL7A, ARPC1B, GOT1, CCDC127, GSR, SEMA3G, ACTN1, AMY1A, ATG3, SCGB1D2, SERPINC1, CD81, CLEC3B, SLC6A14, RPS9, RPS27L, YWHAZ, THBS1, PSMA3, EEF1D, PIP, LCMT1, GGCT, ALDH1A3, DERA, SLC34A2, CRABP2, DPYSL3, FCN1, FBP1, CTSA, GIPC1, SNX2, USP14, GMPPB, BBOX1, TNFSF13B, BTF3L4, BCAM, NPM1, VCAM1, APOC2, CAPZA1, LOXL2, RPS17, PPP2R1A, PPA1, SERPINA6, PLOD1, F11R, LCN2, CTSF, COL5A2, BTN1A1, CES3, APOA5, ANXA3, CCT3, SRL, PEBP4, UBLCP1, EIF3G, SAR1A, EIF4A1, RPS13, CD53, NECTIN4, ATRN, TXNDC17, SDC1, TTC38, LAMP1, LASP1, HEBP1, MATN3, RAN, CYB5A, TTR, ALB, IGSF3, GLRX, FN3KRP, CRELD2, C5, RPL24, SEMA3C, MPST, GALNT3, PSMA5, HSPA8, SLC15A2, RPS11, RPL27, CCT8, PYGL, WAS, ANXA6, VARS1, STOM, CHMP4C, DCD, MMP3, RAB5C, DHRS1, CHI3L1, PATJ, RAC1, AARS1, EIF3I, ITGA6, CAPZB, DDR1, NSF, TMC5, TOR1A, DSTN, CHMP2A, CIDEA, NDST4, ACTB, IGSF8, CPZ, GNB2, HSP90B1, PZP, B4GALT4, CST3, RPS20, YES1, PSG1, RPL9, EPHA4, MYL1, DCXR, CASP14, UAP1L1, SHTN1, SPP1, TPD52, RAB10, LAMA3, PSMD8, LYPD3, STIP1, GC, IQGAP2, PPP2CA, RAB8A, ADSS2, MUC20, CFB, ZNF687, EIF3J, CTSD, PI3, ACSL4, PACSIN3, UGP2, GANAB, MAPRE1, DDX3X, BRD2, HBB, APEH, TNFRSF1A, RAB25, RPL4, HNRNPU, RPL5, CCT7, FABP3, CD9, MUC4, CYFIP1, ICAM1, RARRES1, HMGN2, AHNAK, RPS3, ADH5, RNASE3, PRSS8, TMSB4X, EHD1, DYNLRB1, HIBCH, ADAMTS1, PDGFC, ARSB, AKR7A2, F2, TSKU, HNRNPA3, SLPI, AP1B1, CSTB, NAMPT, ADGRG6, BST1, RAB3D, ASAH1, PTGR1, CAT, PNPLA8, UBTD2, ASL, ATP6V1A, ADA2, VTA1, PON1, CHP1, PSMC3, RAB5B, PRKCSH, CD109, NHERF2, DBI, SRP9, IFNAR2, COLEC12, APEX1, MACROH2A1, EIF4E, VPS28, HARS1, GPX4, ANPEP, MAGIX, NRAS, LAMB4, LGALS3, CPM, HNRNPF, SLC52A3, B2M, VIM, PROX1, PDCD6IP, CCDC124, MTAP, HFE, PLA2G3, B4GALT1, CBR1, PRTN3, KIT, SPRING1, DDX1, BACH1, TAGLN, MICALL2, ORM2, LPO, MAT2A, GOLPH3L, GBP2, MVP, AHCYL1, LRG1, GART, CORO1B, PCBP2, RAD23B, PGM3, MOB1A, RPS18, SELENOF, EIF3K, GLG1, NAAA, VASN, B3GALT5, FZD8, TIE1, CGREF1, ITGB2, C7, CALCB, MIA, C3, CA2, ADAM9, TKT, AGA, TJP2, GDI1, INHBB, PYCARD, PTPRK, FTH1, RARS1, TARS1, OS9, CFD, KRT13, CORO1C, EHD4, SERPINA3, PLG, G6PD, B3GNT9, CLIC1, STMN1, KRT10, GPI, PSME1, WFDC2, PLIN2, RPL35A, ASPH, PITPNB, OLFML3, CFI, GPX3, STAU1, CDV3, TRMT112, PSMA6, S100A8, GRB2, NQO2, HINT1, MUC16, LAMP2, RAD9B, PPT1, HEBP2, ATIC, REXO2, SOD3, RPL7, COL4A2, CEL, AK1, TMC4, CAPZA2, HSPD1, SRGN, A1BG, RPS6, MINPP1, SLC1A2, CLTA, ACE2, FGFBP1, DCPH1, ARSA, KNG1, SULF2, CRKL, CD47, DSC2, SOD1, ECHDC1, RAB1A, PRDX2, PRDX5, MCTS1, CCN1, GLYATL2, CDCP1, SMIM1, CPE, NOMO3, ARRDC1, SCARB1, PI15, HBA1, CD27, WARS1, TCN1, RAB6B, NIBAN2, ERLIN2, NACA, MPO, RTRAF, PRDX4, ATP6V1G1, KRT19, LTBP3, SRGAP2B, MOGS, HSP90AB1, LMNB1, MTM1, PSMD2, RTN4RL2, HABP2, LYZ, TGFB3, CSN1S1, FARSA, MINDY1, FN1, ANXA1, ACTR3, ACP1, CLIP4, AKNA, FAM20C, HLA-A, AHSG, UBE2V2, HCLS1, CAD, STAT1, TBCA, HLA-DRB1, MUC5B, CTSO, SPTAN1, CNP, MAN1B1, APOA2, CD59, BSG, RPS21, PCMT1, RPS2, RNASE6, YWHAB, IGFALS, CLIC6, IGFL1, MRC1, TXNRD1, VPS36, AKR1A1, ENG, CANT1, FLII, PALS1, NPNT, STXBP2, RPL28, TINAGL1, RPS8, CHST14, APRT, CALU, HPX, GMPPA, FGA, SRPX2, CST6, DAG1, LY75, TWF1, FABP5, NAGLU, ZG16B, UBE2L3, MUC1, MNDA, YBX3, APOA4, EEF1E1, GALNT2, CPB2, TRIM47, HLA-DRB4, IPO7, CSNK1A1, LOXL4, ITPRID2, TC2N, C1R, PSMB7, DOCK10, COPS5, SNF8, CCDC148, CYSTM1, YARS1, TAGLN2, TM4SF1, MYOF, PUDP, TTC39C, HMGN1, FMOD, PHPT1, SLC5A1, TGOLN2, SLC38A10, ANP32A, NARS1, EPHB4, GFUS, HSP90AA1, HNRNPC, CHSY1, MEGF8, LCN1, STAMBP, PDIA4, PDLIM4, LY6D, CTSS, BMP1, PDGFRL, DPP7, NIBAN1, RPL13, RANBP1, NCK1, LALBA
